Paper: PMC10242386
Gene lists read by software from the paper's tables and supplementary files (Rummagene). Names were converted to human gene symbols, whatever the organism studied; row order is not kept.

Column: fbinf-03-1103493.pdf-1-Feature; fbinf-03-1103493.nxml--Feature
Caption: 1, last column. We identified the nine principal components (PCs) of this 9-dimensional space (**Table 2**)  Summary of the nine components from the PC analysis, ranked by associated eigenvalue. Cumulative variance enables the application of the “proportion of variance explained” criterionPC1PC2PC3PC4PC5PC6PC7PC8PC9
Genes (9): CA4, COL10A1, CPA1, HSD17B13, LYVE1, MMP11, MYOC, NEK2, PKMYT1

Column: fbinf-03-1103493.pdf-2-PC; fbinf-03-1103493.nxml--PC
Genes (3): PCSK5, PCSK7, PCSK9
